Paper: PMC5016201
Source: Rummagene, which extracts columns of genes from supplementary tables. Genes are given as human symbols even where the study used another organism, and not in the table's order.

Column: v1.xml-Table_II-Gene_Symbol
Genes (13): NLRC4, CASP4, NLRP1, GAPDH, CASP1, IL1B, NOD2, IL18, NLRP3, RPLP0, ACTB, AIM2, NOD1
